Paper: PMC5447450
Source: Rummagene, which extracts columns of genes from supplementary tables. Genes are given as human symbols even where the study used another organism, and not in the table's order.

Column: npjgenmed201512-s1.doc-8-Gene
Caption: recruited 100 consecutive paediatric patients (57% males) <18 years of age (mean 5.5 years; **Supplementary Table 1**)  Click here for additional data file
Genes (6): ANO5, BFSP1, CLN3, FANCC, GAA, NDUFB9
